Gene lists read by software from the paper's tables and supplementary files (Rummagene). Names were converted to human gene symbols, whatever the organism studied; row order is not kept.

Genes (14): CD14, CD274, CD33, CD34, CD80, CD86, HLA-E, IL3RA, NCAM1, NECTIN2, PDCD1LG2, PTPRC, PVR, THBD
Column: CTI2-13-e1501-s001.docx-2-B-cell_acute_lymphoblastic_leukemia_ligand_panel_2

Paper: PMC10960520
